Paper: PMC6962646 (part 12 of 15)
Source: Rummagene, which extracts columns of genes from supplementary tables. Genes are given as human symbols even where the study used another organism, and not in the table's order.

Column: mmc2.xlsx-StemCell_Genesets_2018-Unnamed_603
Caption: (Figure S6C). Direct, pairwise comparison of gene set enrichment analysis (Schwarzer et al., 2017) (**Table S3**)  Table S3. Gene Sets for Gene Set Enrichment Analysis
Genes (6): ERBB4, FAM167A, FAM43B, GALR2, LNPEP, SRGAP1

Column: mmc2.xlsx-StemCell_Genesets_2018-Unnamed_604
Caption: (Figure S6C). Direct, pairwise comparison of gene set enrichment analysis (Schwarzer et al., 2017) (**Table S3**)  Table S3. Gene Sets for Gene Set Enrichment Analysis
Genes (7): AP1S2, CDKN2C, CRHR1, GATA4, KDM4D, NOTUM, SRXN1

Column: mmc2.xlsx-StemCell_Genesets_2018-Unnamed_605
Caption: (Figure S6C). Direct, pairwise comparison of gene set enrichment analysis (Schwarzer et al., 2017) (**Table S3**)  Table S3. Gene Sets for Gene Set Enrichment Analysis
Genes (7): HPCAL4, PLEKHA7, RAB32, RGS20, SSTR3, TMEM54, YWHAQ

Column: mmc2.xlsx-StemCell_Genesets_2018-Unnamed_606
Caption: (Figure S6C). Direct, pairwise comparison of gene set enrichment analysis (Schwarzer et al., 2017) (**Table S3**)  Table S3. Gene Sets for Gene Set Enrichment Analysis
Genes (7): CHODL, EPHB1, KITLG, MAPK4, MRPS18B, PAX9, SSTR4

Column: mmc2.xlsx-StemCell_Genesets_2018-Unnamed_607
Caption: (Figure S6C). Direct, pairwise comparison of gene set enrichment analysis (Schwarzer et al., 2017) (**Table S3**)  Table S3. Gene Sets for Gene Set Enrichment Analysis
Genes (6): ASTN2, EID2B, LRATD1, RLF, SF3A2, ST14

Column: mmc2.xlsx-StemCell_Genesets_2018-Unnamed_608
Caption: (Figure S6C). Direct, pairwise comparison of gene set enrichment analysis (Schwarzer et al., 2017) (**Table S3**)  Table S3. Gene Sets for Gene Set Enrichment Analysis
Genes (7): AATF, CDH13, CYP1B1, DPY19L2, GPR6, RASGRP3, ST3GAL2

Column: mmc2.xlsx-StemCell_Genesets_2018-Unnamed_609
Caption: (Figure S6C). Direct, pairwise comparison of gene set enrichment analysis (Schwarzer et al., 2017) (**Table S3**)  Table S3. Gene Sets for Gene Set Enrichment Analysis
Genes (6): EPHA5, FOXO1, LYPD1, PBXIP1, PTGDR, ST6GALNAC5

Column: mmc2.xlsx-StemCell_Genesets_2018-Unnamed_610
Caption: (Figure S6C). Direct, pairwise comparison of gene set enrichment analysis (Schwarzer et al., 2017) (**Table S3**)  Table S3. Gene Sets for Gene Set Enrichment Analysis
Genes (7): BAIAP2, DMRT2, HOXB6, HROB, PGBD3, SMPD3, ST6GALNAC6

Column: mmc2.xlsx-StemCell_Genesets_2018-Unnamed_611
Caption: (Figure S6C). Direct, pairwise comparison of gene set enrichment analysis (Schwarzer et al., 2017) (**Table S3**)  Table S3. Gene Sets for Gene Set Enrichment Analysis
Genes (7): ANKRD18B, CEP43, DLX2, HOXB13, MICB, STAT2, STK39

Column: mmc2.xlsx-StemCell_Genesets_2018-Unnamed_612
Caption: (Figure S6C). Direct, pairwise comparison of gene set enrichment analysis (Schwarzer et al., 2017) (**Table S3**)  Table S3. Gene Sets for Gene Set Enrichment Analysis
Genes (7): CCDC167, COCH, HLA-C, KCNV1, LPL, STX3, TBX2

Column: mmc2.xlsx-StemCell_Genesets_2018-Unnamed_613
Caption: (Figure S6C). Direct, pairwise comparison of gene set enrichment analysis (Schwarzer et al., 2017) (**Table S3**)  Table S3. Gene Sets for Gene Set Enrichment Analysis
Genes (7): ARL6IP1, CXCL14, ETV4, LEKR1, MYB, SLC6A2, STXBP6

Column: mmc2.xlsx-StemCell_Genesets_2018-Unnamed_614
Caption: (Figure S6C). Direct, pairwise comparison of gene set enrichment analysis (Schwarzer et al., 2017) (**Table S3**)  Table S3. Gene Sets for Gene Set Enrichment Analysis
Genes (7): CACNA1E, KCNAB1, LGALS3, PARPBP, PAX7, SULF2, TTC7B

Column: mmc2.xlsx-StemCell_Genesets_2018-Unnamed_615
Caption: (Figure S6C). Direct, pairwise comparison of gene set enrichment analysis (Schwarzer et al., 2017) (**Table S3**)  Table S3. Gene Sets for Gene Set Enrichment Analysis
Genes (7): C14orf132, CACNA1E, CGB7, CXCL8, DKK2, SLC43A3, SUSD4

Column: mmc2.xlsx-StemCell_Genesets_2018-Unnamed_616
Caption: (Figure S6C). Direct, pairwise comparison of gene set enrichment analysis (Schwarzer et al., 2017) (**Table S3**)  Table S3. Gene Sets for Gene Set Enrichment Analysis
Genes (7): HOXD4, PAX8, RSPO2, ST3GAL6, SVEP1, TMEM35A, ZACN

Column: mmc2.xlsx-StemCell_Genesets_2018-Unnamed_617
Caption: (Figure S6C). Direct, pairwise comparison of gene set enrichment analysis (Schwarzer et al., 2017) (**Table S3**)  Table S3. Gene Sets for Gene Set Enrichment Analysis
Genes (7): ANKRD27, BARHL1, FCHO2, PDX1, POU4F1, SSX2IP, SYN1

Column: mmc2.xlsx-StemCell_Genesets_2018-Unnamed_618
Caption: (Figure S6C). Direct, pairwise comparison of gene set enrichment analysis (Schwarzer et al., 2017) (**Table S3**)  Table S3. Gene Sets for Gene Set Enrichment Analysis
Genes (7): ADRA2A, CFHR3, FOXN3, NXPH4, SYT6, TACSTD2, THBD

Column: mmc2.xlsx-StemCell_Genesets_2018-Unnamed_619
Caption: (Figure S6C). Direct, pairwise comparison of gene set enrichment analysis (Schwarzer et al., 2017) (**Table S3**)  Table S3. Gene Sets for Gene Set Enrichment Analysis
Genes (7): BMP3, FGF9, KLHL42, PYY, SAMD9L, TAL1, TBX2

Column: mmc2.xlsx-StemCell_Genesets_2018-Unnamed_620
Caption: (Figure S6C). Direct, pairwise comparison of gene set enrichment analysis (Schwarzer et al., 2017) (**Table S3**)  Table S3. Gene Sets for Gene Set Enrichment Analysis
Genes (7): BCL2, BMX, CCND1, POU3F4, TANC2, TBK1, VSX1

Column: mmc2.xlsx-StemCell_Genesets_2018-Unnamed_621
Caption: (Figure S6C). Direct, pairwise comparison of gene set enrichment analysis (Schwarzer et al., 2017) (**Table S3**)  Table S3. Gene Sets for Gene Set Enrichment Analysis
Genes (6): AZI2, KIZ, PDE4DIP, SIX2, TBC1D1, TRIM9

Column: mmc2.xlsx-StemCell_Genesets_2018-Unnamed_622
Caption: (Figure S6C). Direct, pairwise comparison of gene set enrichment analysis (Schwarzer et al., 2017) (**Table S3**)  Table S3. Gene Sets for Gene Set Enrichment Analysis
Genes (7): ANKRD35, BHLHE41, GLIPR2, SCP2, TBC1D12, TIMM10, VIPR2

Column: mmc2.xlsx-StemCell_Genesets_2018-Unnamed_623
Caption: (Figure S6C). Direct, pairwise comparison of gene set enrichment analysis (Schwarzer et al., 2017) (**Table S3**)  Table S3. Gene Sets for Gene Set Enrichment Analysis
Genes (6): ADGRG6, GCNT3, LAT, NOTCH2, POU4F3, TBC1D16

Column: mmc2.xlsx-StemCell_Genesets_2018-Unnamed_624
Caption: (Figure S6C). Direct, pairwise comparison of gene set enrichment analysis (Schwarzer et al., 2017) (**Table S3**)  Table S3. Gene Sets for Gene Set Enrichment Analysis
Genes (7): CGREF1, CHD5, COL27A1, HOXC13, ICAM5, ISCA2, TBC1D2

Column: mmc2.xlsx-StemCell_Genesets_2018-Unnamed_625
Caption: (Figure S6C). Direct, pairwise comparison of gene set enrichment analysis (Schwarzer et al., 2017) (**Table S3**)  Table S3. Gene Sets for Gene Set Enrichment Analysis
Genes (7): ALX4, CA3, CFLAR, GPR83, SNAPC5, TBC1D9, WNT7A

Column: mmc2.xlsx-StemCell_Genesets_2018-Unnamed_626
Caption: (Figure S6C). Direct, pairwise comparison of gene set enrichment analysis (Schwarzer et al., 2017) (**Table S3**)  Table S3. Gene Sets for Gene Set Enrichment Analysis
Genes (7): ANKRD18B, BATF2, FOXD4L3, PREB, SPOCK3, SUSD4, TBKBP1

Column: mmc2.xlsx-StemCell_Genesets_2018-Unnamed_627
Caption: (Figure S6C). Direct, pairwise comparison of gene set enrichment analysis (Schwarzer et al., 2017) (**Table S3**)  Table S3. Gene Sets for Gene Set Enrichment Analysis
Genes (7): KCTD2, NTRK1, RAB40B, RPS6KA6, TBR1, TEAD2, TLR3

Column: mmc2.xlsx-StemCell_Genesets_2018-Unnamed_628
Caption: (Figure S6C). Direct, pairwise comparison of gene set enrichment analysis (Schwarzer et al., 2017) (**Table S3**)  Table S3. Gene Sets for Gene Set Enrichment Analysis
Genes (7): ADM, COLGALT2, ENOPH1, FZD2, HCN4, PAX2, TGFBI

Column: mmc2.xlsx-StemCell_Genesets_2018-Unnamed_629
Caption: (Figure S6C). Direct, pairwise comparison of gene set enrichment analysis (Schwarzer et al., 2017) (**Table S3**)  Table S3. Gene Sets for Gene Set Enrichment Analysis
Genes (7): CNTFR, MYO5B, ROBO1, SLC26A2, TBX3, TGM2, WRAP73

Column: mmc2.xlsx-StemCell_Genesets_2018-Unnamed_630
Caption: (Figure S6C). Direct, pairwise comparison of gene set enrichment analysis (Schwarzer et al., 2017) (**Table S3**)  Table S3. Gene Sets for Gene Set Enrichment Analysis
Genes (7): ADRB1, PACSIN1, PAPPA, PKNOX2, SETD7, THBD, VEGFA

Column: mmc2.xlsx-StemCell_Genesets_2018-Unnamed_631
Caption: (Figure S6C). Direct, pairwise comparison of gene set enrichment analysis (Schwarzer et al., 2017) (**Table S3**)  Table S3. Gene Sets for Gene Set Enrichment Analysis
Genes (7): CALCR, CANX, CIDEA, CNRIP1, DLX3, EGLN1, THBS3

Column: mmc2.xlsx-StemCell_Genesets_2018-Unnamed_632
Caption: (Figure S6C). Direct, pairwise comparison of gene set enrichment analysis (Schwarzer et al., 2017) (**Table S3**)  Table S3. Gene Sets for Gene Set Enrichment Analysis
Genes (7): CEMIP, DDIT4, H4C13, HMGB3, PIR, RTL5, TIMP3

Column: mmc2.xlsx-StemCell_Genesets_2018-Unnamed_633
Caption: (Figure S6C). Direct, pairwise comparison of gene set enrichment analysis (Schwarzer et al., 2017) (**Table S3**)  Table S3. Gene Sets for Gene Set Enrichment Analysis
Genes (6): CD59, LHX4, NUP210, PDE1B, SLC25A33, TRIM67

Column: mmc2.xlsx-StemCell_Genesets_2018-Unnamed_634
Caption: (Figure S6C). Direct, pairwise comparison of gene set enrichment analysis (Schwarzer et al., 2017) (**Table S3**)  Table S3. Gene Sets for Gene Set Enrichment Analysis
Genes (5): CCDC170, CYB5B, HSPA6, KDM3A, TJP1

Column: mmc2.xlsx-StemCell_Genesets_2018-Unnamed_635
Caption: (Figure S6C). Direct, pairwise comparison of gene set enrichment analysis (Schwarzer et al., 2017) (**Table S3**)  Table S3. Gene Sets for Gene Set Enrichment Analysis
Genes (6): COMP, HOXB2, HOXD9, PRDM13, TJP2, WASHC4

Column: mmc2.xlsx-StemCell_Genesets_2018-Unnamed_636
Caption: (Figure S6C). Direct, pairwise comparison of gene set enrichment analysis (Schwarzer et al., 2017) (**Table S3**)  Table S3. Gene Sets for Gene Set Enrichment Analysis
Genes (7): FHIP2A, FZD4, HES7, OSR1, RIMKLA, TLE1, ULBP2

Column: mmc2.xlsx-StemCell_Genesets_2018-Unnamed_637
Caption: (Figure S6C). Direct, pairwise comparison of gene set enrichment analysis (Schwarzer et al., 2017) (**Table S3**)  Table S3. Gene Sets for Gene Set Enrichment Analysis
Genes (7): DMRT1, HOOK1, HSF4, PITX2, RAI2, TMCC2, ZBTB47

Column: mmc2.xlsx-StemCell_Genesets_2018-Unnamed_638
Caption: (Figure S6C). Direct, pairwise comparison of gene set enrichment analysis (Schwarzer et al., 2017) (**Table S3**)  Table S3. Gene Sets for Gene Set Enrichment Analysis
Genes (7): ANOS1, LRRC71, NUP155, SMAD6, TMEM102, TTLL7, VSTM2L

Column: mmc2.xlsx-StemCell_Genesets_2018-Unnamed_639
Caption: (Figure S6C). Direct, pairwise comparison of gene set enrichment analysis (Schwarzer et al., 2017) (**Table S3**)  Table S3. Gene Sets for Gene Set Enrichment Analysis
Genes (7): COL4A5, DTL, DUSP4, PTHLH, TANK, TMEM117, YAF2

Column: mmc2.xlsx-StemCell_Genesets_2018-Unnamed_640
Caption: (Figure S6C). Direct, pairwise comparison of gene set enrichment analysis (Schwarzer et al., 2017) (**Table S3**)  Table S3. Gene Sets for Gene Set Enrichment Analysis
Genes (7): CHST8, DUOX2, FOXL2, PDGFRA, TMEM158, TSC22D2, TTK

Column: mmc2.xlsx-StemCell_Genesets_2018-Unnamed_641
Caption: (Figure S6C). Direct, pairwise comparison of gene set enrichment analysis (Schwarzer et al., 2017) (**Table S3**)  Table S3. Gene Sets for Gene Set Enrichment Analysis
Genes (6): DLK2, EVC, HLA-A, RIMBP3, TMEM25, TSPAN6

Column: mmc2.xlsx-StemCell_Genesets_2018-Unnamed_642
Caption: (Figure S6C). Direct, pairwise comparison of gene set enrichment analysis (Schwarzer et al., 2017) (**Table S3**)  Table S3. Gene Sets for Gene Set Enrichment Analysis
Genes (7): FOXQ1, INSM2, NKX6-1, OTX2, PAGR1, POLK, TMEM37

Column: mmc2.xlsx-StemCell_Genesets_2018-Unnamed_643
Caption: (Figure S6C). Direct, pairwise comparison of gene set enrichment analysis (Schwarzer et al., 2017) (**Table S3**)  Table S3. Gene Sets for Gene Set Enrichment Analysis
Genes (7): ARL9, DACH2, FOXQ1, LRATD1, NKX3-1, PTGER3, TMEM44

Column: mmc2.xlsx-StemCell_Genesets_2018-Unnamed_644
Caption: (Figure S6C). Direct, pairwise comparison of gene set enrichment analysis (Schwarzer et al., 2017) (**Table S3**)  Table S3. Gene Sets for Gene Set Enrichment Analysis
Genes (7): CHAF1A, CLCN5, FBXL14, INA, POLE, SHISA2, SLC1A3

Column: mmc2.xlsx-StemCell_Genesets_2018-Unnamed_645
Caption: (Figure S6C). Direct, pairwise comparison of gene set enrichment analysis (Schwarzer et al., 2017) (**Table S3**)  Table S3. Gene Sets for Gene Set Enrichment Analysis
Genes (7): C7orf57, CNIH3, COLEC12, CPS1, NBPF11, PAX5, TMEM51

Column: mmc2.xlsx-StemCell_Genesets_2018-Unnamed_646
Caption: (Figure S6C). Direct, pairwise comparison of gene set enrichment analysis (Schwarzer et al., 2017) (**Table S3**)  Table S3. Gene Sets for Gene Set Enrichment Analysis
Genes (7): ADAR, FOXE1, NEUROG2, RBBP5, TMEM98, WNT5B, WRAP73

Column: mmc2.xlsx-StemCell_Genesets_2018-Unnamed_647
Caption: (Figure S6C). Direct, pairwise comparison of gene set enrichment analysis (Schwarzer et al., 2017) (**Table S3**)  Table S3. Gene Sets for Gene Set Enrichment Analysis
Genes (7): BCL2, CLSTN2, FANCE, SLC26A4, TMIE, WNT6, ZFP36L1

Column: mmc2.xlsx-StemCell_Genesets_2018-Unnamed_648
Caption: (Figure S6C). Direct, pairwise comparison of gene set enrichment analysis (Schwarzer et al., 2017) (**Table S3**)  Table S3. Gene Sets for Gene Set Enrichment Analysis
Genes (7): ALX4, FAM81A, H2AX, NRG1, NRK, THAP2, TNFAIP2

Column: mmc2.xlsx-StemCell_Genesets_2018-Unnamed_649
Caption: (Figure S6C). Direct, pairwise comparison of gene set enrichment analysis (Schwarzer et al., 2017) (**Table S3**)  Table S3. Gene Sets for Gene Set Enrichment Analysis
Genes (7): ARHGAP20, AUTS2, CACNB3, FOXG1, NT5C2, TMEM97, TNFRSF19

Column: mmc2.xlsx-StemCell_Genesets_2018-Unnamed_650
Caption: (Figure S6C). Direct, pairwise comparison of gene set enrichment analysis (Schwarzer et al., 2017) (**Table S3**)  Table S3. Gene Sets for Gene Set Enrichment Analysis
Genes (7): CLEC2B, KCNV1, NIBAN1, RPL18, SLC9A2, TNFRSF25, TTPA

Column: mmc2.xlsx-StemCell_Genesets_2018-Unnamed_651
Caption: (Figure S6C). Direct, pairwise comparison of gene set enrichment analysis (Schwarzer et al., 2017) (**Table S3**)  Table S3. Gene Sets for Gene Set Enrichment Analysis
Genes (7): ASTN1, HPSE, KLC1, MAPK4, PGM5, SRD5A2, TPM2

Column: mmc2.xlsx-StemCell_Genesets_2018-Unnamed_652
Caption: (Figure S6C). Direct, pairwise comparison of gene set enrichment analysis (Schwarzer et al., 2017) (**Table S3**)  Table S3. Gene Sets for Gene Set Enrichment Analysis
Genes (7): HOXA2, ISM2, KRTAP1-5, LAGE3, NCAM1, RBP4, TRIM3

Column: mmc2.xlsx-StemCell_Genesets_2018-Unnamed_653
Caption: (Figure S6C). Direct, pairwise comparison of gene set enrichment analysis (Schwarzer et al., 2017) (**Table S3**)  Table S3. Gene Sets for Gene Set Enrichment Analysis
Genes (7): HOXA7, HOXB1, PHLDB2, RBM12, SORCS1, SORCS3, TRIM47

Column: mmc2.xlsx-StemCell_Genesets_2018-Unnamed_654
Caption: (Figure S6C). Direct, pairwise comparison of gene set enrichment analysis (Schwarzer et al., 2017) (**Table S3**)  Table S3. Gene Sets for Gene Set Enrichment Analysis
Genes (6): CASZ1, EZH2, H2AX, LANCL1, NAV2, TRIM58

Column: mmc2.xlsx-StemCell_Genesets_2018-Unnamed_655
Caption: (Figure S6C). Direct, pairwise comparison of gene set enrichment analysis (Schwarzer et al., 2017) (**Table S3**)  Table S3. Gene Sets for Gene Set Enrichment Analysis
Genes (6): ELOVL2, KLHL35, PDP1, SSBP4, THAP5, TRIO

Column: mmc2.xlsx-StemCell_Genesets_2018-Unnamed_656
Caption: (Figure S6C). Direct, pairwise comparison of gene set enrichment analysis (Schwarzer et al., 2017) (**Table S3**)  Table S3. Gene Sets for Gene Set Enrichment Analysis
Genes (6): C1orf116, FOXL1, OCA2, PAX8, RNF44, TRPM2

Column: mmc2.xlsx-StemCell_Genesets_2018-Unnamed_657
Caption: (Figure S6C). Direct, pairwise comparison of gene set enrichment analysis (Schwarzer et al., 2017) (**Table S3**)  Table S3. Gene Sets for Gene Set Enrichment Analysis
Genes (6): GINS1, MT1A, NKX3-1, SLC26A4, SLC4A7, TSHZ3

Column: mmc2.xlsx-StemCell_Genesets_2018-Unnamed_658
Caption: (Figure S6C). Direct, pairwise comparison of gene set enrichment analysis (Schwarzer et al., 2017) (**Table S3**)  Table S3. Gene Sets for Gene Set Enrichment Analysis
Genes (6): GDNF, HOXD4, ICAM4, NUP62, PLA2G7, TSKU

Column: mmc2.xlsx-StemCell_Genesets_2018-Unnamed_659
Caption: (Figure S6C). Direct, pairwise comparison of gene set enrichment analysis (Schwarzer et al., 2017) (**Table S3**)  Table S3. Gene Sets for Gene Set Enrichment Analysis
Genes (6): CDC20B, MIS18BP1, PRSS50, SH2D5, SLCO4A1, ZMYND15

Column: mmc2.xlsx-StemCell_Genesets_2018-Unnamed_660
Caption: (Figure S6C). Direct, pairwise comparison of gene set enrichment analysis (Schwarzer et al., 2017) (**Table S3**)  Table S3. Gene Sets for Gene Set Enrichment Analysis
Genes (6): ARID1A, EGR2, FYB1, ITGA6, TSPAN4, ZBTB16

Column: mmc2.xlsx-StemCell_Genesets_2018-Unnamed_661
Caption: (Figure S6C). Direct, pairwise comparison of gene set enrichment analysis (Schwarzer et al., 2017) (**Table S3**)  Table S3. Gene Sets for Gene Set Enrichment Analysis
Genes (6): ADCY4, CDC42SE2, FOXA1, RAD51C, SORCS1, TTYH2

Column: mmc2.xlsx-StemCell_Genesets_2018-Unnamed_662
Caption: (Figure S6C). Direct, pairwise comparison of gene set enrichment analysis (Schwarzer et al., 2017) (**Table S3**)  Table S3. Gene Sets for Gene Set Enrichment Analysis
Genes (6): FOXG1, NREP, NTRK1, PDGFRA, RAP2A, TUBB6

Column: mmc2.xlsx-StemCell_Genesets_2018-Unnamed_663
Caption: (Figure S6C). Direct, pairwise comparison of gene set enrichment analysis (Schwarzer et al., 2017) (**Table S3**)  Table S3. Gene Sets for Gene Set Enrichment Analysis
Genes (6): ANKRD20A1, CTSD, FZD8, MCM8, NCAM1, TYRO3

Column: mmc2.xlsx-StemCell_Genesets_2018-Unnamed_664
Caption: (Figure S6C). Direct, pairwise comparison of gene set enrichment analysis (Schwarzer et al., 2017) (**Table S3**)  Table S3. Gene Sets for Gene Set Enrichment Analysis
Genes (6): ADAMTS18, ADRB3, IL24, KL, SPA17, UPP1

Column: mmc2.xlsx-StemCell_Genesets_2018-Unnamed_665
Caption: (Figure S6C). Direct, pairwise comparison of gene set enrichment analysis (Schwarzer et al., 2017) (**Table S3**)  Table S3. Gene Sets for Gene Set Enrichment Analysis
Genes (6): ADAMTS5, AHNAK2, CENPL, SLC30A4, SRD5A2, USP2

Column: mmc2.xlsx-StemCell_Genesets_2018-Unnamed_666
Caption: (Figure S6C). Direct, pairwise comparison of gene set enrichment analysis (Schwarzer et al., 2017) (**Table S3**)  Table S3. Gene Sets for Gene Set Enrichment Analysis
Genes (6): B4GALT6, FOXM1, FTHL17, PTPRN2, UST, WNT6

Column: mmc2.xlsx-StemCell_Genesets_2018-Unnamed_667
Caption: (Figure S6C). Direct, pairwise comparison of gene set enrichment analysis (Schwarzer et al., 2017) (**Table S3**)  Table S3. Gene Sets for Gene Set Enrichment Analysis
Genes (6): DLX3, GOLIM4, ICMT, MECOM, RAPGEF4, VDR

Column: mmc2.xlsx-StemCell_Genesets_2018-Unnamed_668
Caption: (Figure S6C). Direct, pairwise comparison of gene set enrichment analysis (Schwarzer et al., 2017) (**Table S3**)  Table S3. Gene Sets for Gene Set Enrichment Analysis
Genes (6): FUZ, LAMC2, LRFN5, TBX5, TUBGCP3, VEGFC

Column: mmc2.xlsx-StemCell_Genesets_2018-Unnamed_669
Caption: (Figure S6C). Direct, pairwise comparison of gene set enrichment analysis (Schwarzer et al., 2017) (**Table S3**)  Table S3. Gene Sets for Gene Set Enrichment Analysis
Genes (6): ARL9, CCNB2, GRIN3A, PFKFB2, PHOX2A, VIPR1

Column: mmc2.xlsx-StemCell_Genesets_2018-Unnamed_670
Caption: (Figure S6C). Direct, pairwise comparison of gene set enrichment analysis (Schwarzer et al., 2017) (**Table S3**)  Table S3. Gene Sets for Gene Set Enrichment Analysis
Genes (6): ACE2, ARCN1, CFAP276, SEMA6D, URI1, VWA1

Column: mmc2.xlsx-StemCell_Genesets_2018-Unnamed_671
Caption: (Figure S6C). Direct, pairwise comparison of gene set enrichment analysis (Schwarzer et al., 2017) (**Table S3**)  Table S3. Gene Sets for Gene Set Enrichment Analysis
Genes (6): BORA, HS6ST3, IL1RAPL2, NRCAM, TP53BP2, VWF

Column: mmc2.xlsx-StemCell_Genesets_2018-Unnamed_672
Caption: (Figure S6C). Direct, pairwise comparison of gene set enrichment analysis (Schwarzer et al., 2017) (**Table S3**)  Table S3. Gene Sets for Gene Set Enrichment Analysis
Genes (6): CXCL16, ELAPOR1, EPHA10, FANCG, TMEM132A, WDFY3

Column: mmc2.xlsx-StemCell_Genesets_2018-Unnamed_673
Caption: (Figure S6C). Direct, pairwise comparison of gene set enrichment analysis (Schwarzer et al., 2017) (**Table S3**)  Table S3. Gene Sets for Gene Set Enrichment Analysis
Genes (6): CMTM2, EIF3J, OSTM1, RASSF5, TRPC6, WDR54

Column: mmc2.xlsx-StemCell_Genesets_2018-Unnamed_674
Caption: (Figure S6C). Direct, pairwise comparison of gene set enrichment analysis (Schwarzer et al., 2017) (**Table S3**)  Table S3. Gene Sets for Gene Set Enrichment Analysis
Genes (6): DCHS2, GUCY1A2, METTL15, NUAK1, SHOX2, WFDC1

Column: mmc2.xlsx-StemCell_Genesets_2018-Unnamed_675
Caption: (Figure S6C). Direct, pairwise comparison of gene set enrichment analysis (Schwarzer et al., 2017) (**Table S3**)  Table S3. Gene Sets for Gene Set Enrichment Analysis
Genes (5): EPHX3, HTR7, PLA1A, TBXAS1, WIF1

Column: mmc2.xlsx-StemCell_Genesets_2018-Unnamed_676
Caption: (Figure S6C). Direct, pairwise comparison of gene set enrichment analysis (Schwarzer et al., 2017) (**Table S3**)  Table S3. Gene Sets for Gene Set Enrichment Analysis
Genes (5): CA13, RAD51, SCN4B, ST3GAL1, WNK4

Column: mmc2.xlsx-StemCell_Genesets_2018-Unnamed_677
Caption: (Figure S6C). Direct, pairwise comparison of gene set enrichment analysis (Schwarzer et al., 2017) (**Table S3**)  Table S3. Gene Sets for Gene Set Enrichment Analysis
Genes (6): CD70, CMC1, LHX5, PATJ, TPPP3, WNT10B

Column: mmc2.xlsx-StemCell_Genesets_2018-Unnamed_678
Caption: (Figure S6C). Direct, pairwise comparison of gene set enrichment analysis (Schwarzer et al., 2017) (**Table S3**)  Table S3. Gene Sets for Gene Set Enrichment Analysis
Genes (6): DNAJC3, EGFL6, FAM3C, GRIN3A, WLS, WWC2

Column: mmc2.xlsx-StemCell_Genesets_2018-Unnamed_679
Caption: (Figure S6C). Direct, pairwise comparison of gene set enrichment analysis (Schwarzer et al., 2017) (**Table S3**)  Table S3. Gene Sets for Gene Set Enrichment Analysis
Genes (5): H4C4, MAP7, MAPK8IP2, STARD4, YES1

Column: mmc2.xlsx-StemCell_Genesets_2018-Unnamed_680
Caption: (Figure S6C). Direct, pairwise comparison of gene set enrichment analysis (Schwarzer et al., 2017) (**Table S3**)  Table S3. Gene Sets for Gene Set Enrichment Analysis
Genes (6): DSCAML1, LRRTM1, MMP7, NBL1, SP100, ZBTB16

Column: mmc2.xlsx-StemCell_Genesets_2018-Unnamed_681
Caption: (Figure S6C). Direct, pairwise comparison of gene set enrichment analysis (Schwarzer et al., 2017) (**Table S3**)  Table S3. Gene Sets for Gene Set Enrichment Analysis
Genes (6): BTG2, FKBP1A, RIMBP3C, SKA3, SLCO3A1, ZBTB7B

Column: mmc2.xlsx-StemCell_Genesets_2018-Unnamed_682
Caption: (Figure S6C). Direct, pairwise comparison of gene set enrichment analysis (Schwarzer et al., 2017) (**Table S3**)  Table S3. Gene Sets for Gene Set Enrichment Analysis
Genes (6): DYRK3, IGSF21, NR4A3, PDX1, RIBC2, ZCCHC3

Column: mmc2.xlsx-StemCell_Genesets_2018-Unnamed_683
Caption: (Figure S6C). Direct, pairwise comparison of gene set enrichment analysis (Schwarzer et al., 2017) (**Table S3**)  Table S3. Gene Sets for Gene Set Enrichment Analysis
Genes (6): ABTB2, CNOT9, PSMB8, PTGER2, SYT10, ZNF296

Column: mmc2.xlsx-StemCell_Genesets_2018-Unnamed_684
Caption: (Figure S6C). Direct, pairwise comparison of gene set enrichment analysis (Schwarzer et al., 2017) (**Table S3**)  Table S3. Gene Sets for Gene Set Enrichment Analysis
Genes (5): FANCD2, FZD8, PTGDR, TMEM64, VAV3

Column: mmc2.xlsx-StemCell_Genesets_2018-Unnamed_685
Caption: (Figure S6C). Direct, pairwise comparison of gene set enrichment analysis (Schwarzer et al., 2017) (**Table S3**)  Table S3. Gene Sets for Gene Set Enrichment Analysis
Genes (5): CEBPB, MAP2K6, NGF, RAB6C, ZIC2

Column: mmc2.xlsx-StemCell_Genesets_2018-Unnamed_686
Caption: (Figure S6C). Direct, pairwise comparison of gene set enrichment analysis (Schwarzer et al., 2017) (**Table S3**)  Table S3. Gene Sets for Gene Set Enrichment Analysis
Genes (6): CCDC138, FRAT1, PIGZ, SP140L, TBX3, ZNF423

Column: mmc2.xlsx-StemCell_Genesets_2018-Unnamed_687
Caption: (Figure S6C). Direct, pairwise comparison of gene set enrichment analysis (Schwarzer et al., 2017) (**Table S3**)  Table S3. Gene Sets for Gene Set Enrichment Analysis
Genes (5): DLX2, PCDH20, RTN4RL2, STRIP1, WNT1

Column: mmc2.xlsx-StemCell_Genesets_2018-Unnamed_688
Caption: (Figure S6C). Direct, pairwise comparison of gene set enrichment analysis (Schwarzer et al., 2017) (**Table S3**)  Table S3. Gene Sets for Gene Set Enrichment Analysis
Genes (5): FIRRM, PPP1R10, PXK, TBXT, TOX2

Column: mmc2.xlsx-StemCell_Genesets_2018-Unnamed_689
Caption: (Figure S6C). Direct, pairwise comparison of gene set enrichment analysis (Schwarzer et al., 2017) (**Table S3**)  Table S3. Gene Sets for Gene Set Enrichment Analysis
Genes (5): CREG2, CTSV, DAGLA, FGF8, ZNF503

Column: mmc2.xlsx-StemCell_Genesets_2018-Unnamed_690
Caption: (Figure S6C). Direct, pairwise comparison of gene set enrichment analysis (Schwarzer et al., 2017) (**Table S3**)  Table S3. Gene Sets for Gene Set Enrichment Analysis
Genes (5): FAS, IFT27, RGS6, TMEM132E, TP73

Column: mmc2.xlsx-StemCell_Genesets_2018-Unnamed_691
Caption: (Figure S6C). Direct, pairwise comparison of gene set enrichment analysis (Schwarzer et al., 2017) (**Table S3**)  Table S3. Gene Sets for Gene Set Enrichment Analysis
Genes (5): FOXD3, LYSMD2, NAA20, TRIM9, ZFP57

Column: mmc2.xlsx-StemCell_Genesets_2018-Unnamed_692
Caption: (Figure S6C). Direct, pairwise comparison of gene set enrichment analysis (Schwarzer et al., 2017) (**Table S3**)  Table S3. Gene Sets for Gene Set Enrichment Analysis
Genes (5): GRIN1, MNMIP1, NRG2, PARD3, PBX3

Column: mmc2.xlsx-StemCell_Genesets_2018-Unnamed_693
Caption: (Figure S6C). Direct, pairwise comparison of gene set enrichment analysis (Schwarzer et al., 2017) (**Table S3**)  Table S3. Gene Sets for Gene Set Enrichment Analysis
Genes (6): HOXD12, ITGB1, MOB3C, NPY1R, TUBA4B, ZIC1

Column: mmc2.xlsx-StemCell_Genesets_2018-Unnamed_694
Caption: (Figure S6C). Direct, pairwise comparison of gene set enrichment analysis (Schwarzer et al., 2017) (**Table S3**)  Table S3. Gene Sets for Gene Set Enrichment Analysis
Genes (6): EPAS1, MILR1, NAV2, TNFRSF11A, ZDHHC17, ZSWIM6

Column: mmc2.xlsx-StemCell_Genesets_2018-Unnamed_695
Caption: (Figure S6C). Direct, pairwise comparison of gene set enrichment analysis (Schwarzer et al., 2017) (**Table S3**)  Table S3. Gene Sets for Gene Set Enrichment Analysis
Genes (5): CSF1, FOXA2, MYOD1, SLC26A7, SNCAIP

Column: mmc2.xlsx-StemCell_Genesets_2018-Unnamed_698
Caption: (Figure S6C). Direct, pairwise comparison of gene set enrichment analysis (Schwarzer et al., 2017) (**Table S3**)  Table S3. Gene Sets for Gene Set Enrichment Analysis
Genes (5): COL25A1, GBX2, IL1RAPL1, SDR16C5, SLCO2A1

Column: mmc2.xlsx-StemCell_Genesets_2018-Unnamed_699
Caption: (Figure S6C). Direct, pairwise comparison of gene set enrichment analysis (Schwarzer et al., 2017) (**Table S3**)  Table S3. Gene Sets for Gene Set Enrichment Analysis
Genes (5): ELAPOR1, GNA13, MYH9, NR2E1, WNT10B

Column: mmc2.xlsx-StemCell_Genesets_2018-Unnamed_700
Caption: (Figure S6C). Direct, pairwise comparison of gene set enrichment analysis (Schwarzer et al., 2017) (**Table S3**)  Table S3. Gene Sets for Gene Set Enrichment Analysis
Genes (5): DSP, FNDC1, MX1, SIX3, SP3
